Paper: PMC4938961
Gene lists read by software from the paper's tables and supplementary files (Rummagene). Names were converted to human gene symbols, whatever the organism studied; row order is not kept.

Column: 40575_2016_37_MOESM1_ESM.xlsx-A_Candidate_genes-Unnamed_1
Genes (304): ZNF513 RP1L1 CERS4 BBS4 GNPTG BBIP1 PCARE AHI1 ARMS2 ERCC6 BBS5 CFAP410 DPP3 ZDHHC2 ADGRA3 CDH3 NR2E3 MKS1 DMD PEX7 LRAT ZNF423 CNNM4 PDE6G MFN2 SDCCAG8 PRPF31 OAT SGIP1 UNC119 TLR3 WDPCP CRB1 ALMS1 HMCN1 IMPG2 RB1 VCAN CLCC1 CLRN1 UHMK1 SAG CLEC3B IMPG1 RP9 RORB PPEF2 PKD2L1 PDZD7 DHDDS CFB OPN1LW RGS20 SLC38A8 RGS9BP TMEM237 NEUROD1 TMEM216 RPGRIP1 NDP ARL6 LRP2 USH2A EYS RIMS1 ITM2B CAMK2D TEAD1 PGK1 GPR179 INPP5E NYX DOHH FLVCR1 RNF144B PDE6C RBP4 NDUFA12 ADGRV1 NXNL2 MT-ND2 PRPF4 VSX2 MAP2 CFH RPGRIP1L COL4A4 ELOVL4 CAPN5 H1-2 WDR31 C1QTNF5 CACNA2D4 RHO ADCY1 PAX2 C2 ANXA2 PANK2 SLC16A8 MFRP TIMP3 NPHP4 OFD1 BMP7 CNOT9 COL4A5 RBP3 CLCN7 GNGT1 ACBD5 CYP1B1 PEX1 NMNAT1 RP1 IMPDH1 IFT140 MT-ND5 SV2B CNGA3 KIF11 EFEMP1 MYOC PLA2G5 PRCD PRPF8 CRX USH1C CERKL LRIT3 HTRA1 RGS9 FBLN5 CNGB3 PRPF6 PDE6H RAX2 CEP164 C3 INSL5 LRP5 NPHP3 TIMM8A ARL2BP MAB21L1 CLN3 PROM1 NRL TMEM67 PRPF3 CIB2 KCNB1 MAST2 GUCY2D GRM6 GPR152 BEST1 OPTN RP2 CDHR1 GUCA1A COL4A3 RPE65 TRIM32 LZTFL1 RDH12 ROM1 RLBP1 WFS1 COG6 MAS1 TTPA SLC24A1 KCNJ13 PCYT1A TMEM126A CEP290 RD3 CABP4 BBS2 TBC1D24 PITPNM3 MPP4 CACNA1F CNGB1 BBS1 FIZ1 OTX2 OPA3 CCDC28B RDH5 TSPAN12 CYP4V2 LCA5 GNAT1 ABCC6 SEMA4A DTHD1 KCTD7 IQCB1 ESRRB GUCA1B HEATR5A NEK2 ABHD12 CA4 PRPH2 TLR4 WDR17 GNAZ CC2D2A TRPC1 IDH3B TOPORS BBS9 MTTP COL9A1 ADAM9 STK35 COL2A1 RS1 ARL13B OPN1MW KIAA1549 STAM2 CUBN FSCN2 BBS7 TTC8 PCDH15 DSCAML1 NXNL1 BBS12 CISD2 TUB KCNV2 HARS1 CHM INVS MYO7A HCN1 TREX1 MT-ND6 WHRN OPN1SW GNAT2 AIPL1 MKKS COL11A1 SLC17A7 WDR19 PLEKHA1 ATOH7 MT-ND4 GJA9 ADAMTS18 BSG PDE6A PEX2 RAB8A OPN1MW2 CDH23 MAK NPHP1 PIAS3 THRB KLHL7 SPATA7 RXRG USH1G RABGEF1 RCVRN FAM161A RAB28 TRPM1 CNGA1 LRIT2 DNM1L JAG1 PHYH TULP1 FZD4 OPA1 EMC1 NOS2 STX3 GRK1 PFKFB2 VSX1 MT-ND1 PDE6B MVK ABCA4 RPGR XIAP MERTK RGR BBS10 CCN4 SNRNP200 MTRFR ATXN7 ANKRD33 CFAP418
